Source: Rummagene, which extracts columns of genes from supplementary tables. Genes are given as human symbols even where the study used another organism, and not in the table's order.

Genes (6): C12orf57, C2, C3, C4A, C5, PLAC8
Column: polymers-13-04406.nxml--Sample
Caption: contact angle on the film surface. The results of the tests are presented in **Table 2**  Surface and barrier propertiesC0C1C2C3C4C5C10C15

Paper: PMC8706647
